Paper: PMC13626920
Gene lists read by software from the paper's tables and supplementary files (Rummagene). Names were converted to human gene symbols, whatever the organism studied; row order is not kept.

Column: v1.xml-Table_1-Primary_molecular_target
Genes (16): ASNS, PRRT2, GLP1R, AGXT, CD36, SLC5A2, VEGFA, NOS3, SIRT3, AOC3, AKR1B1, NR3C2, GK, CCL2, NLRP3, CXCR4
